Paper: PMC8993417
Gene lists read by software from the paper's tables and supplementary files (Rummagene). Names were converted to human gene symbols, whatever the organism studied; row order is not kept.

Column: main.nxml--Search_ID
Caption: S26S25S24S23S22S21S20S19S18S17S16S15S14S13S12S11S10S9S8S7S6S5S4S3S2S1
Genes (14): PSMD1, RPS13, RPS15, RPS16, RPS17, RPS18, RPS19, RPS20, RPS21, RPS23, RPS24, RPS25, RPS26, RPS5
